Paper: PMC4289115 (part 8 of 16)
Source: Rummagene, which extracts columns of genes from supplementary tables. Genes are given as human symbols even where the study used another organism, and not in the table's order.

Column: NIHMS636733-supplement-1.xlsx-Supplementary_Table_7-Unnamed_247
Caption: We searched publically available databases, published reports, and our unpublished sequencing data (**Supplementary Table 1**)
Genes (45): CENPA CNIH1 COL10A1 DNAI1 DUSP23 DUSP3 EI24 FAM193A GLIPR1 GRPEL1 H2AZ1 HERC1 IDH2 INPP1 IP6K2 LARS2 MCM6 MRPS10 MRPS16 NDUFAB1 NRXN1 OSBP2 PLK2 PRKAB1 PRPF38B RACGAP1 RAP1GDS1 RETREG1 RFC3 SFSWAP SLC12A3 SLC6A3 SMPX SNAI2 SNX15 SNX19 SNX4 SOD1 SOX17 SS18 STX12 TGIF2 TMCO4 TSPYL2 UROS

Column: NIHMS636733-supplement-1.xlsx-Supplementary_Table_7-Unnamed_248
Caption: We searched publically available databases, published reports, and our unpublished sequencing data (**Supplementary Table 1**)
Genes (47): CAPN15 CENPC CNEP1R1 CNOT7 COL1A2 DENND10 DNAJA2 DUSP3 DUT EIF3B FAM204A GNB5 GTSE1 H2AC6 HAT1 IFI6 INPP4B IQCE LETMD1 LOXL1 MDH1 MRPS11 MRPS18A NDUFAF1 OAS1 PADI1 PNISR PRKD1 PSMC6 RAD18 RARA RFC4 SFTPC SLC25A23 SLC9A7 SNAP25 SNRPA1 SOD2 SPANXC SPEN SPIN1 SSBP1 STUB1 STX3 TGM2 TST USP7

Column: NIHMS636733-supplement-1.xlsx-Supplementary_Table_7-Unnamed_249
Caption: We searched publically available databases, published reports, and our unpublished sequencing data (**Supplementary Table 1**)
Genes (48): CENPE CNOT8 COL21A1 DNTT DRC9 DUT DYNC1I2 EIF3M FAM3A GNE H1-0 H2AC11 HAUS3 IFIT3 INPP5A LMCD1 LPIN2 LRP6 ME2 MRPS12 MRPS18B MTFR1L NDUFB3 ODAM PADI4 PNN PROS1 PSMD12 RAD23B RB1 RGS16 SGSM3 SLC30A3 SMPDL3B SNAP91 SNX5 SORBS3 SORL1 SPHK1 SPRY2 SRF SSR1 STX10 SWAP70 TH TMEM44 TTC39A UTS2

Column: NIHMS636733-supplement-1.xlsx-Supplementary_Table_7-Unnamed_250
Caption: We searched publically available databases, published reports, and our unpublished sequencing data (**Supplementary Table 1**)
Genes (48): CARMIL3 CENPF CNPY2 COL6A1 DPAGT1 DYRK2 E2F4 EIF4E GNL1 H2AC13 H2AX HDAC1 IFITM1 IQCE IQGAP1 LPAR6 LRP11 MECP2 MIGA1 MINDY1 MRPS14 MRPS18C NDUFB5 OLA1 PAPOLG POLR3G PRUNE2 PSMF1 RBM15 RCC1 RHPN2 SH3BP1 SLC3A1 SORL1 SOX11 SOX12 SPAM1 SPC24 SPIB SRPRA SRSF3 STAT3 SUGT1 TBC1D13 THOC5 TMEM45A TUBB2B VIM

Column: NIHMS636733-supplement-1.xlsx-Supplementary_Table_7-Unnamed_251
Caption: We searched publically available databases, published reports, and our unpublished sequencing data (**Supplementary Table 1**)
Genes (48): AFG2B CENPI COIL COMP DPM1 EARS2 EBNA1BP2 EIF4E2 FAM76A FAM76B GNS H2AC14 HAUS5 HDAC2 IFNGR2 IQGAP2 IRAK4 LPIN1 LRPAP1 LRRC71 MED7 MRPS15 MRPS2 NDUFB6 OTX2 PATZ1 POP7 PSD3 PSMG2 RCC2 RECQL4 RMI2 SH3BP2 SLC6A3 SOX9 SPAG11B SPARCL1 SPINK1 SRSF9 STIP1 STOM SYNCRIP TBPL1 TCP11L1 TIAM1 TMEM59L TUBB6 VPREB1

Column: NIHMS636733-supplement-1.xlsx-Supplementary_Table_7-Unnamed_252
Caption: We searched publically available databases, published reports, and our unpublished sequencing data (**Supplementary Table 1**)
Genes (48): CEP135 COMT COPS3 DPM2 EBF3 ECH1 EIF5A FAM76B FAM86B1 GOLGA1 H2AC15 HAUS8 HDGF IFT80 IRF2BPL ITGA10 LRRC1 LRRD1 LSS MICB MRPS16 MRPS22 NDUFC1 OXR1 PAX4 POU4F1 PTER PTPN11 RCN2 REL RNASEH2A SH3BP5L SLC6A9 SPATA6 SPATS2 SPINK1 SPRY2 SRD5A1 SS18 STK17A TACC1 TAF15 TEX2 THBS1 TIPARP TMEM98 UNC13C VPS16

Column: NIHMS636733-supplement-1.xlsx-Supplementary_Table_7-Unnamed_253
Caption: We searched publically available databases, published reports, and our unpublished sequencing data (**Supplementary Table 1**)
Genes (47): ALYREF CEP57 COPA CORO1A DPY30 EBNA1BP2 ECM1 EIF5B FAN1 FANCD2 GOLGA2 H2AC17 HIRA IGFBP3 ITGA7 JAG1 LRRC8D LTBR MAFK MKRN1 MRPS18A MRPS27 NDUFS3 PAPOLA PAX5 PPA2 PTGS1 PUM2 RET RFC3 RNFT2 SLC12A9 SNN SPG7 SPP1 SPRR1A SREBF1 SSH1 SSTR5 TAF11 TBC1D10B TCF4 TFE3 TJP3 TNFRSF11B VPS72 WASF1

Column: NIHMS636733-supplement-1.xlsx-Supplementary_Table_7-Unnamed_254
Caption: We searched publically available databases, published reports, and our unpublished sequencing data (**Supplementary Table 1**)
Genes (47): CEP68 COPB2 COX7B DPYSL3 EBP EDC4 ELOF1 FARSA FBLIM1 GOLGB1 H3C11 HDAC3 IGFBP5 JAK2 JKAMP LSG1 LY6G5C MAL2 MMS19 MRPS18B MRPS28 NDUFS5 PAPPA PDE6A PPIF PTP4A1 PURA RHOH RNPS1 RPA3 SLC23A2 SLC38A12 SOBP SPRR1B SPRY2 SRF ST3GAL6 STAM SULT2A1 TAF12 TBK1 TFB1M TGFA TIMP2 TPM1 XBP1 ZBTB10

Column: NIHMS636733-supplement-1.xlsx-Supplementary_Table_7-Unnamed_255
Caption: We searched publically available databases, published reports, and our unpublished sequencing data (**Supplementary Table 1**)
Genes (47): ANOS1 CETN3 COPS2 CPSF4 DRG1 EBPL EEF1D ELP2 FAS FBXL15 GORAB H4C3 HELLS IL11 KAT6A LSM3 LYZ MALT1 MPHOSPH6 MRPS18C MRPS30 NDUFV2 PARM1 PDE6G PPP4R4 RAB14 RAB3IP RNF213 RPA2 RPN1 SLC39A3 SOX11 SPRR3 SRP72 ST18 ST6GALNAC5 STK17A TAF5L TCEA2 TCOF1 TFPI2 TIMP4 TK1 TMEM120B TPM3 XK ZHX2

Column: NIHMS636733-supplement-1.xlsx-Supplementary_Table_7-Unnamed_256
Caption: We searched publically available databases, published reports, and our unpublished sequencing data (**Supplementary Table 1**)
Genes (46): CHAF1A COPS3 CPT1A ECE2 EEF2 ELOC ENAH FBL FBXO42 GPCPD1 HERPUD2 HK2 IL1A KANK1 KAT6B LSM5 MAPK6 MRPL3 MRPS2 MRPS31 NECAP2 PDC PDGFB PRAME RAB1A RABL3 RIPPLY3 ROS1 RPA3 RRM2 SLC4A11 SPAG11A SPTBN2 SRRM1 ST3GAL6 STC1 STRN3 TDO2 TEAD1 TGFBI TMED5 TMEM51 TNFRSF12A TPST2 ZAP70 ZNF385B

Column: NIHMS636733-supplement-1.xlsx-Supplementary_Table_7-Unnamed_257
Caption: We searched publically available databases, published reports, and our unpublished sequencing data (**Supplementary Table 1**)
Genes (47): CHAF1B COPS4 CR1 DYNC1LI1 ECI2 EHD2 ENDOG FBXL13 FBXO6 GPR137B HIF1A HMGB1 IL24 KCNK1 KCNMA1 LTA4H MAOA MATN3 MRPS22 MRPS33 MSMO1 NFIX PDE5A PDPK1 PRDX2 RAB21 RAP1GAP RPL10A RPL22 RRP1 SLC38A12 SMARCA4 SPTBN2 SRSF1 STC1 STX1A STX3 SYNPO TERF1 TERF2 TGFBR3 THBS1 TNFRSF21 TOE1 TRIML2 ZC3HAV1 ZNF703

Column: NIHMS636733-supplement-1.xlsx-Supplementary_Table_7-Unnamed_258
Caption: We searched publically available databases, published reports, and our unpublished sequencing data (**Supplementary Table 1**)
Genes (47): CHD4 COPS5 CRCP E2F1 EEF2K EIF1 ERAP2 FBXW4 FCER1G GPR84 H2AC6 H2BC9 HMGB2 IL27RA KCNN4 KCTD2 LYRM4 MAP3K12 MB MRPS27 MRPS34 MT1G NFS1 PDP1 PLEK PRDX3 RAB22A RBM39 RPL13 RPN1 RTN3 SMARCD1 SRSF5 STX1A STX7 SYP TAGLN TFAM TFDP1 TINAGL1 TIPIN TMEM184B TOMM40 TOMM5 TRPV4 ZKSCAN4 ZNRF2

Column: NIHMS636733-supplement-1.xlsx-Supplementary_Table_7-Unnamed_259
Caption: We searched publically available databases, published reports, and our unpublished sequencing data (**Supplementary Table 1**)
Genes (46): CHEK1 COPS8 CREBZF E2F3 EGR1 EIF1AX ERGIC1 FCHSD2 GPSM3 H2AC17 HMGB3 IL33 KDM4B LZTFL1 MAP3K8 MBNL1 MRPS28 MRPS35 MT1H NFYC PHACTR3 POGLUT3 POU2F2 PRR16 RAB23 RBM47 RPL22 RUNX1 SAC3D1 SMG5 SSX2IP STXBP3 SYNDIG1 SYT1 TAAR5 TAS2R4 TGFB1 THBS1 TJP2 TK1 TMEM40 TPBG TPM4 TTYH2 ZNF124 ZSWIM6

Column: NIHMS636733-supplement-1.xlsx-Supplementary_Table_7-Unnamed_260
Caption: We searched publically available databases, published reports, and our unpublished sequencing data (**Supplementary Table 1**)
Genes (45): BEX3 CHEK2 CORO1C CREG1 EEA1 EI24 EIF2A ESF1 FDX1 FIG4 GPT2 H2BC11 HMGCR IL37 KDELR2 KDM5A LGALS13 M6PR MBNL2 MRPS30 MRPS7 MT3 PHLDA2 PRR7 RAB28 RBMXL1 RPL27A RUNX1T1 SAE1 SMG7 ST7 TAAR5 TAF11 TAGLN3 TAS2R4 THAP11 THOC2 TMBIM6 TMEM41B TMPO TMT1A TPD52L1 TPRKB TXNIP ZSCAN9

Column: NIHMS636733-supplement-1.xlsx-Supplementary_Table_7-Unnamed_261
Caption: We searched publically available databases, published reports, and our unpublished sequencing data (**Supplementary Table 1**)
Genes (45): AGO1 CHERP COX15 CRHR1 DELE1 EEF1E1 EIF3B EWSR1 FDXACB1 FILIP1L GRB10 H2BC14 H4C2 HMGN1 IL6 KDELR3 MAGEH1 MEF2A MRPS31 MTCH1 MTF2 NINJ1 PIR PPP1R14D PRSS23 RAB2A RDH10 RPP40 SBDS SCML1 SMG9 STAG2 TAGLN3 TAPT1 TARDBP TEX15 THBS2 TLN1 TMEM45A TMOD1 TNPO1 TPX2 TRIM47 UACA ZNF195

Column: NIHMS636733-supplement-1.xlsx-Supplementary_Table_7-Unnamed_262
Caption: We searched publically available databases, published reports, and our unpublished sequencing data (**Supplementary Table 1**)
Genes (45): ATP5MK CHRND CPD CRHR2 EGR3 EIF2S1 EIF3M EXOSC3 FEZ1 GRPEL2 H2BC15 H4C3 HMGN2 IL6ST KATNIP MANSC1 MFAP3L MIB1 MRPS33 MTCH2 MTHFD1 NME7 PKIB PRDM14 PSMB8 RAB40B RFX3 RPS12 SDHB SEC23B SNAPC4 STAU1 TAPT1 TBKBP1 TBL1X TBX3 TGFB2 TK1 TMEM50A TMOD3 TNS4 TOB1 TRIP13 TRMT61A ZNF22

Column: NIHMS636733-supplement-1.xlsx-Supplementary_Table_7-Unnamed_263
Caption: We searched publically available databases, published reports, and our unpublished sequencing data (**Supplementary Table 1**)
Genes (44): CHST7 CPNE3 CRLF3 EIF2S1 EIF2S2 EIF4E ELOB EXOSC4 FGD5 GSTM2 H4C2 H4C5 HMGN3 ING2 KIAA0513 KIR2DL5A MAPRE1 MFSD6 MRPS34 MTERF1 MTMR3 NOP10 PKN2 PRDM16 PSMB9 RAB4A RICTOR RPS16 SDHC SEC62 STIL TBR1 TBX3 TERT TGM1 TMED7 TNFAIP1 TNRC6B TOP2A TPMT TSC22D2 TSKU VANGL2 ZBTB18

Column: NIHMS636733-supplement-1.xlsx-Supplementary_Table_7-Unnamed_264
Caption: We searched publically available databases, published reports, and our unpublished sequencing data (**Supplementary Table 1**)
Genes (44): CHUK CPOX CRYAA EIF2S3 EIF3CL EIF4E2 EXOSC7 FGFBP3 H4C8 H4C9 HMGN4 INHBA KLF12 MARCKS MGLL MRPS35 MTHFD1 MTMR4 NPPB PKP4 PREX2 PTGER4 RAB7A RNASET2 RPS19 SDHD SERP1 SNRNP70 STIP1 TDG TERT TEX15 TFDP3 THBD TMEM131L TMEM97 TNFAIP2 TPM1 TRIM23 TSEN15 TST TUBA3C WDR46 ZNF239

Column: NIHMS636733-supplement-1.xlsx-Supplementary_Table_7-Unnamed_265
Caption: We searched publically available databases, published reports, and our unpublished sequencing data (**Supplementary Table 1**)
Genes (44): CAPN15 CIAPIN1 CPSF1 CSF2RA EIF3C EIF3E EIF5A FABP5 FGR GTPBP2 H2BC21 H4C13 HMMR IRF9 KIAA1217 KLF3 MASP1 MIA3 MRPS7 MTHFD2 MYO10 NR0B2 PLAG1 PROP1 PTP4A1 RABGAP1 RPL31 RPS23 SHMT1 SURF6 TFDP3 TFPI TGFBR2 TGM1 THNSL2 TNFAIP3 TNPO1 TPRKB TSPAN5 TUBA1A TUBB2B UQCRB WDR86 ZNF274

Column: NIHMS636733-supplement-1.xlsx-Supplementary_Table_7-Unnamed_266
Caption: We searched publically available databases, published reports, and our unpublished sequencing data (**Supplementary Table 1**)
Genes (43): ARFGEF3 CIITA CPSF6 CSF2RB EEIG2 EIF3H EIF3I EIF5B H2AC18 H4C14 HACD1 HNRNPA2B1 ISG15 KLHL20 MATN2 MID2 MMP2 MTCH1 MTIF2 MYO5A NRP1 PLAT PRX RAF1 RPL37 RPS27 SIRT2 SPHK2 SYPL1 TFPI THAP9 THBS1 THRB TIGD6 TNFAIP8 TOP2A TRAPPC4 TTBK2 TUBA4A UBIAD1 VSIG2 XRN2 ZNF302

Column: NIHMS636733-supplement-1.xlsx-Supplementary_Table_7-Unnamed_267
Caption: We searched publically available databases, published reports, and our unpublished sequencing data (**Supplementary Table 1**)
Genes (46): CKAP5 CPVL CSF3 EIF3I EIF3K ELANE FAM111A FAM234B FNDC5 H1-10 H2AC25 H2BC21 HNRNPA3 ISG20 KLHL9 MBD4 MIOS MPDZ MTCH2 MTOR NAE1 NSF PMAIP1 PRY PWP1 RALB RPS3 RRAGD SET SKA2 SPPL2B TAF10 TGM2 THBS3 THUMPD1 TM4SF4 TMEM156 TNFRSF10B TPX2 TRIP13 TTI1 TUBB2A UBQLN4 ZG16B ZNF160 ZNF45

Column: NIHMS636733-supplement-1.xlsx-Supplementary_Table_7-Unnamed_268
Caption: We searched publically available databases, published reports, and our unpublished sequencing data (**Supplementary Table 1**)
Genes (44): CKS1B CRADD CSK EIF3J EIF4A1 ELOF1 FAM117B FOXJ3 HACE1 HJURP HLA-A HNRNPAB ITGBL1 L2HGDH MBNL1 MIPEP MPEG1 MTERF1 MTRF1 NBN OSBPL1A POLR3G PSORS1C2 QDPR RALGAPB RELCH RPS5 RSF1 SFPQ SLC11A2 SRCAP TBC1D5 THNSL2 TIPARP TLR4 TMEM158 TMEM8B TNS3 TRIAP1 TTL TTPAL TUBB3 UHRF1 ZNF544

Column: NIHMS636733-supplement-1.xlsx-Supplementary_Table_7-Unnamed_269
Caption: We searched publically available databases, published reports, and our unpublished sequencing data (**Supplementary Table 1**)
Genes (44): CKS2 CRBN CSNK1G2 EIF3K EIF4B ELP2 FLOT1 FOXRED1 HAGH HLA-DOA HLA-F HNRNPC ITPRIPL2 KLF12 LAMA2 MBNL2 MMUT MR1 MTARC2 MTHFD1 NCOA3 OXCT1 POPDC3 PTCRA RAB9A RASA1 RO60 RPS8 RSL1D1 SH3GL1 SIRAL1 SLC23A1 SRL TBC1D9B TIPRL TLR8 TM4SF4 TMEM176B TNFRSF13B TP53BP2 TUBA1A TUBB4B UBE2W UNC119

Column: NIHMS636733-supplement-1.xlsx-Supplementary_Table_7-Unnamed_270
Caption: We searched publically available databases, published reports, and our unpublished sequencing data (**Supplementary Table 1**)
Genes (44): CLASRP CREG1 CSNK2A1 EIF4A1 EIF4E ENAH FLRT2 FPGT HBEGF HLA-DRA HMG20A HNRNPF IVNS1ABP KLF3 LAMB3 MBTPS1 MPZL2 MTHFD2 MTNR1A MUTYH NDUFS1 P4HA2 POSTN PTN RAMP1 RB1 RPSA RUFY3 SLC25A40 SMAD4 SRRM2 TBCE TIMCC TLE1 TMEM156 TMEM8B TNFAIP3 TNFSF10 TP53I3 TSC22D2 TUBA1B TUBB6 UBL4A UNC5A

Column: NIHMS636733-supplement-1.xlsx-Supplementary_Table_7-Unnamed_271
Caption: We searched publically available databases, published reports, and our unpublished sequencing data (**Supplementary Table 1**)
Genes (43): CLINT1 CRIP1 CTAG2 EIF4B EIF4E2 ENDOG FAM162A FMNL2 FRAT1 HBP1 HMG20B HMMR HNRNPH1 JAM2 KLF4 LHPP MCAM MTA3 MTIF2 MXD1 NBN NECTIN1 NME6 PCK1 PPA2 RASA1 RBM22 RRM1 RXFP1 SKIC3 SLC39A8 SMARCB1 SRRT TCP1 TLE4 TMEM158 TNFSF10 TNFSF15 TNNI3 TUBA1C TUFT1 UBXN4 UST

Column: NIHMS636733-supplement-1.xlsx-Supplementary_Table_7-Unnamed_272
Caption: We searched publically available databases, published reports, and our unpublished sequencing data (**Supplementary Table 1**)
Genes (42): ANTKMT CLNS1A CRKL CTCF EIF4EBP2 EIF4G3 ERAP2 FOSL2 FRAT2 HMGB2 HNRNPA1 HNRNPL JARID2 KLHL7 LIAS MCM2 MTMR12 MTO1 MXD4 NCAPH2 NMI PCOLCE PPIA RBFOX2 RBM34 RRM2 SALL1 SLFN11 SMO STK11 TFPI TLK1 TNFSF15 TNNI3 TNNT2 TPST1 TREM2 TUBA1A TUBA4A TXNIP UBXN8 VGF

Column: NIHMS636733-supplement-1.xlsx-Supplementary_Table_7-Unnamed_273
Caption: We searched publically available databases, published reports, and our unpublished sequencing data (**Supplementary Table 1**)
Genes (43): CLP1 CRY1 CTR9 EIF4H EIF6 ERGIC1 FOXJ2 FRYL HCK HMGB3 HNRNPL HNRNPM JDP2 KLHL8 LIG1 MED21 MTRF1 MTUS1 MYEOV NDUFA1 NMT2 PCYT2 PPIG RAB3IL1 RBPJ RGS20 RUVBL1 SAT1 SLFN13 SPECC1 SUGP2 TLK2 TMCO1 TONSL TOX3 TRAK2 TRH TRIM48 TUBA3D TUBA4B TYMS UFL1 VWF

Column: NIHMS636733-supplement-1.xlsx-Supplementary_Table_7-Unnamed_274
Caption: We searched publically available databases, published reports, and our unpublished sequencing data (**Supplementary Table 1**)
Genes (43): CLPX CSDE1 CTSO EIF5A2 ELAC1 ERI3 FOXN3 FTH1 HCST HMGCR HNRNPR HNRNPUL1 JUN KLHL9 MEST MTX1 MUC1 MYH1 NDUFA10 NOL7 PDCD6 PPM1K RBM12B RCOR3 RGS4 RUVBL2 SBF2 SNTA1 SRSF3 SUN1 TENT5A TM4SF1 TMED2 TOX3 TPH1 TRAM2 TRIM48 TRIM58 TUBB2A TUSC3 UBE2C UGGT1 WDR46

Column: NIHMS636733-supplement-1.xlsx-Supplementary_Table_7-Unnamed_275
Caption: We searched publically available databases, published reports, and our unpublished sequencing data (**Supplementary Table 1**)
Genes (41): CNBP CSF1 CTSS DESI2 ELAVL1 ELF4 ERICH1 FPR2 FUT4 HDAC9 HMMR HOOK2 HPRT1 KANK2 KRT13 MFAP2 MTX2 MXRA7 MYH14 NDUFA2 NOLC1 PDGFRB RBPJL RDH14 RNF138 SCAMP1 SNX4 SS18 SUPT7L TENT5C TMEM135 TNFAIP3 TRAF1 TRAPPC2 TRIB2 TRIM9 TRPM2 TUBB4B UBA2 USP22 WFS1

Column: NIHMS636733-supplement-1.xlsx-Supplementary_Table_7-Unnamed_276
Caption: We searched publically available databases, published reports, and our unpublished sequencing data (**Supplementary Table 1**)
Genes (44): CNIH1 CSF2RB CUL2 ELK1 ELK3 ESF1 FRA10AC1 GAK HECA HS2ST1 JPT1 KCNG1 KRT7 LRP1 MMUT MYCL MYLIP NDC1 NDUFA3 NPEPPS NXPE3 OGA PDHA1 PRKAR2B RDX REEP2 RIDA RNF182 SCD SDHC SOAT1 SS18L1 SUV39H1 TNFAIP8 TRIM2 TRIM36 TRIM45 TRPM2 TTLL1 TUBG1 UBAP2L UHRF1 USP46 WNT4

Column: NIHMS636733-supplement-1.xlsx-Supplementary_Table_7-Unnamed_277
Caption: We searched publically available databases, published reports, and our unpublished sequencing data (**Supplementary Table 1**)
Genes (44): ADGRE3 CNOT1 COXFA4 CSNK1A1 CUL4A ELL ESYT2 FSD1L GALE HIP1 HORMAD1 HS3ST2 HSP90AA1 KCTD12 KRT80 LTBP1 MID2 MINDY2 MYCBP MYH9 MYLK NPTN PDHB PRKD3 REV1 RGR RNF6 SCIN SDHD SPATA13 STIL SYMPK TMEM80 TNFRSF1A TRIM36 TRIM46 TSHB TTC33 TUBAL3 TUFT1 UBE2A UNG VRK1 WWC1

Column: NIHMS636733-supplement-1.xlsx-Supplementary_Table_7-Unnamed_278
Caption: We searched publically available databases, published reports, and our unpublished sequencing data (**Supplementary Table 1**)
Genes (43): CNOT3 CSNK1D CUL5 ELOVL1 ENG EWSR1 FTH1 GBF1 HIPK2 HOXB4 HSD17B7 HSPA4 KRT81 LTBP4 MYO1B MYO1G NBN NDUFA5 NRG1 NSD3 PDK4 POGLUT3 PRMT3 RHBDD3 RHOT1 RIOX2 RP2 SEC62 SEPHS2 SSX1 STK11 SZT2 TMF1 TOPBP1 TRIM45 TSPAN1 TTLL1 TUBA1A UBE2C UBE2D2 UGT2A3 WDHD1 XBP1

Column: NIHMS636733-supplement-1.xlsx-Supplementary_Table_7-Unnamed_279
Caption: We searched publically available databases, published reports, and our unpublished sequencing data (**Supplementary Table 1**)
Genes (42): CNOT8 CSNK1G3 CUL9 EMP1 ENO1 EXOSC3 GHITM HLA-A HP1BP3 HSF2BP HSPA8 L3MBTL3 LYPLA2 MLF1 MYO5B NACC2 NCAPH2 NDUFA6 OGT PCLAF PDXK PRTFDC1 RHO RIOK3 RRAS2 SECISBP2L SERPINH1 ST8SIA3 SUFU TAF15 TMX1 TPST1 TSLIG3A TSPY1 TUBB2A TYRP1 UBE2D1 UBE2L3 UGT2B17 WDR1 XRCC3 YES1

Column: NIHMS636733-supplement-1.xlsx-Supplementary_Table_7-Unnamed_280
Caption: We searched publically available databases, published reports, and our unpublished sequencing data (**Supplementary Table 1**)
Genes (43): CEMIP CNTRL CSNK2A1 CUX1 ENDOG ENO3 EXOSC4 FARSA FTSJ1 GLB1L2 HLA-E HPS4 HSP90B1 HSPA9 LACTB MADD MPPED2 MYO7A NCAM2 NDUFA1 NDUFA7 PAFAH1B1 PFKM PSG5 RIN3 RMND5A RSPO3 SEMA4B SET STBD1 SUZ12 TAF1C TNRC6B TRAPPC8 TTC22 UBE2D2 UBE2N UGT2A3 UGT8 VAV3 WDR4 YTHDF2 ZFP36L1

Column: NIHMS636733-supplement-1.xlsx-Supplementary_Table_7-Unnamed_281
Caption: We searched publically available databases, published reports, and our unpublished sequencing data (**Supplementary Table 1**)
Genes (42): COASY CTCF CXCR4 ENO1 ENOX2 EXOSC5 FASN FUT4 GLB1L3 HLA-F HRAS HSPA14 IFT25 LATS2 MRPS18B NAA30 NCEH1 NDUFA10 NDUFA8 PAICS PFKP PSME4 RNF114 RWDD3 SANBR SELENOP SLC16A1 STMN1 SYK TARDBP TPD52 TRIB2 TUFT1 UBE2D3 UBE2NL UGT2B28 UPK3B USH1C VGLL3 WDR77 ZCCHC10 ZNF185

Column: NIHMS636733-supplement-1.xlsx-Supplementary_Table_7-Unnamed_282
Caption: We searched publically available databases, published reports, and our unpublished sequencing data (**Supplementary Table 1**)
Genes (43): COL10A1 CTH CYP1A1 ENO2 EPAS1 EXOSC7 FBRSL1 FYN GLT8D1 HLA-G HSPA2 HSPD1 KLHL7 LGALSL MAGEC1 MTMR14 NACA NCOA1 NDUFA2 NDUFA9 NSD2 PAK1 PGAM1 PTAR1 RIDA RNF130 RPS12 S100A2 SLC25A5 SUCLG1 TAF15 TBC1D22B TRAF4 TRIM13 UBA3 UBE2E3 UROD USH2A VAV3 VEGFC VILL ZKSCAN1 ZNF703

Column: NIHMS636733-supplement-1.xlsx-Supplementary_Table_7-Unnamed_283
Caption: We searched publically available databases, published reports, and our unpublished sequencing data (**Supplementary Table 1**)
Genes (42): COL19A1 CPTP CTNNA1 CYP26A1 ENOPH1 EPHA1 FABP5 FCER1G FZR1 HSD17B11 HSPA9 HSPE1 KPNB1 LHFPL2 MAGEC2 MTUS1 NCAM1 NDFIP1 NDUFA3 NDUFAB1 PGK1 PTGS2 RNF14 RRBP1 S100A8 SERPINA1 SLC2A1 TACC3 TAL1 TCF3 TENT4A TRAK1 TRIP10 UBE2G1 USP10 VAX2 VCAN WDR25 WNT10A WNT16 WNT7A ZNF395

Column: NIHMS636733-supplement-1.xlsx-Supplementary_Table_7-Unnamed_284
Caption: We searched publically available databases, published reports, and our unpublished sequencing data (**Supplementary Table 1**)
Genes (42): COL1A2 COXFA4 CTNNBL1 CYP2C18 EEIG2 ENTPD7 EPHB4 FGD3 G6PD GLUD1 HMGCL HSF2 HSPE1 HSPH1 KRAS LIMA1 MAP2K5 MZT2B NDUFB1 NDUFS4 NEBL PARP1 PGLS PTHLH RNF146 RSPH6A SAC3D1 SERPINB1 SMC2 TAF11 TAL2 TCHP TSC22D3 UBE2N UXS1 VCL WNT1 WWC1 XAF1 YBX2 ZDHHC11 ZNF557

Column: NIHMS636733-supplement-1.xlsx-Supplementary_Table_7-Unnamed_285
Caption: We searched publically available databases, published reports, and our unpublished sequencing data (**Supplementary Table 1**)
Genes (41): COL21A1 CTNND1 DAP3 EPB42 EPO FAM117B FGFBP3 GADD45A GNB1 HSPA13 HTRA2 IARS1 LANCL1 LIMCH1 MAP2K6 NAA50 NDUFA5 NDUFB2 NET1 PAWR PGM1 PTPN13 RNF38 RUNDC3A SACM1L SEZ6L2 SMC4 TARS1 TCEA1 TCOF1 TTK TUBA1B UBE2S VAMP3 VSNL1 WNT7A YBX2 YPEL1 YWHAH ZEB1 ZNF654

Column: NIHMS636733-supplement-1.xlsx-Supplementary_Table_7-Unnamed_286
Caption: We searched publically available databases, published reports, and our unpublished sequencing data (**Supplementary Table 1**)
Genes (43): CEP43 COL6A1 CTPS2 DAPK2 EPC1 EPS15L1 GAL GNL3 HSPA1L HTT IARS2 IDH3B LAPTM5 LIMK2 MAP3K3 NAP1L1 NDUFA6 NDUFB3 NEK6 NF1 PCDH7 PHB2 PTPRR ROCK1 RUNX1 SACS SF1 SIRAL2 SNRNP40 TBC1D23 TCF12 TEAD3 TUBGCP3 TUSC3 UBQLN2 VCAN YOD1 ZBED2 ZNF185 ZNF343 ZNF528 ZNF639 ZNHIT6

Column: NIHMS636733-supplement-1.xlsx-Supplementary_Table_7-Unnamed_287
Caption: We searched publically available databases, published reports, and our unpublished sequencing data (**Supplementary Table 1**)
Genes (41): COMP CUL4A DARS1 EPHX1 ERAP1 FJX1 GALNT2 GOLGA4 HSPA8 ID2 IER2 LDB2 MAP3K5 MRPL58 NAP1L2 NDUFA7 NDUFB4 NFAT5 NFIB PCF11 PHLDA1 PTX3 RPA1 RUNX2 SAMHD1 SF3B1 SIRAL1 SNRPA TCF19 TCF3 TEAD4 TWF1 UAP1 UBXN7 VOPP1 ZBP1 ZNF367 ZNF391 ZNF529 ZNF671 ZWINT

Column: NIHMS636733-supplement-1.xlsx-Supplementary_Table_7-Unnamed_288
Caption: We searched publically available databases, published reports, and our unpublished sequencing data (**Supplementary Table 1**)
Genes (40): COPB1 CUL4B DCAF7 EPM2A ERG FKBP1A GOLGA7B HSPB8 IDH1 IDH3B IER5 LGALS3BP LITAF MAP3K6 NARS2 NDUFA8 NDUFB5 NHLH2 NIPAL3 PCGF3 PHYH QSER1 RPRD1A S1PR4 SCG2 SGK2 SNRPA1 TCL1A TEAD2 TECPR1 TIMCC UBA6 UBE2G1 UROS WWTR1 ZBTB16 ZNF599 ZNRF4 ZP4 ZZZ3

Column: NIHMS636733-supplement-1.xlsx-Supplementary_Table_7-Unnamed_289
Caption: We searched publically available databases, published reports, and our unpublished sequencing data (**Supplementary Table 1**)
Genes (38): COPS3 CUL5 DCK ERBB2 ERLIN1 FAM162A FKBP4 GPAM IDI1 IDI2 IDS IFI30 LIF LIX1L MAST2 NCKIPSD NDUFAB1 NDUFB6 NHSL1 NIPSNAP3B PCMT1 PIGQ RAP2A RSBN1 SCML1 SCN2A SH3PXD2A SNRPD1 TESK2 THOC2 UBE2G2 UBE2N USP9X ZC3H12A ZNF154 ZNF71 ZNF750 ZP4

Column: NIHMS636733-supplement-1.xlsx-Supplementary_Table_7-Unnamed_290
Caption: We searched publically available databases, published reports, and our unpublished sequencing data (**Supplementary Table 1**)
Genes (38): ANTKMT BRD3OS COPS5 CYC1 DCP2 ERCC6 ERRFI1 FLT3 GAS7 GPATCH3 IDO1 IFI16 IFNAR1 LNX1 MAZ NDN NDUFB1 NDUFB7 NID1 NOSTRIN PEX11B PKM RASSF6 RSRC2 SCN4A SDHB SLC1A1 SNX5 TEC TFG TICAM1 UBE2J1 UBTF VAMP3 ZDHHC6 ZNF750 ZSCAN2 ZWILCH

Column: NIHMS636733-supplement-1.xlsx-Supplementary_Table_7-Unnamed_291
Caption: We searched publically available databases, published reports, and our unpublished sequencing data (**Supplementary Table 1**)
Genes (35): CAVIN2 COA7 CORO1A CYCS DDX10 ERF ESRRA FLVCR1 GATAD1 GPBP1L1 IDS IFIT1 IFIT3 IFNGR1 LMNB1 MCM4 NDUFAF3 NDUFB2 NDUFB8 NIPAL2 NUCB2 PEX3 PLA2G12A RBBP4 RWDD3 SLC20A1 SOX2 TET1 TFRC TLN1 UBE2M UFL1 VAMP7 ZFYVE16 ZWINT

Column: NIHMS636733-supplement-1.xlsx-Supplementary_Table_7-Unnamed_292
Caption: We searched publically available databases, published reports, and our unpublished sequencing data (**Supplementary Table 1**)
Genes (33): COX11 CYP51A1 DDX18 ERLIN1 EVL FAM204A FOXF2 GBP3 GPN2 IFRD1 IFT20 IGBP1 IL18BP MDH2 NDUFB3 NDUFB4 NDUFC1 NOMO3 NUDT4 PEX6 PLEKHO1 RBM25 RYK SEMA3C SEMA6B SLC67A1 SPAG5 TFEB TGFBRAP1 TMCC1 UBE3B UGCG VBP1

Column: NIHMS636733-supplement-1.xlsx-Supplementary_Table_7-Unnamed_293
Caption: We searched publically available databases, published reports, and our unpublished sequencing data (**Supplementary Table 1**)
Genes (31): ADGRA3 COX17 CYTH2 DDX21 ERO1A EVPL FOXRED2 GCC1 IFT80 IL17A IL17C ILF2 ME3 NDUFB4 NDUFB5 NDUFC2 NR4A3 NXPH1 PFDN4 PMM1 RBM39 SCAF8 SLC25A27 SQLE TENT5A TFG TK1 TMEM132A UBE3C UNG VDAC1

Column: NIHMS636733-supplement-1.xlsx-Supplementary_Table_7-Unnamed_294
Caption: We searched publically available databases, published reports, and our unpublished sequencing data (**Supplementary Table 1**)
Genes (34): COX5A CYTL1 DDX27 ESD EWSR1 FSCN1 GFM1 GPR153 IGF2R IL4 ILK LOX MED18 NDUFB5 NDUFS1 NEDD9 NRCAM NXT2 PATJ PFKM POLDIP2 RBMS3 SCAPER SELENOW SIGLEC7 SLC25A36 SRSF10 TENT5C TFPT TLK2 TMEM201 UFL1 USP1 VRK2

Column: NIHMS636733-supplement-1.xlsx-Supplementary_Table_7-Unnamed_295
Caption: We searched publically available databases, published reports, and our unpublished sequencing data (**Supplementary Table 1**)
Genes (34): COX6C DAD1 DDX28 ETF1 EZR FAM76B FUBP1 GFOD1 GRIA4 IL18 ILF2 ING1 INPP5K LOXL1 NDUFB6 NDUFS2 NEK4 NRG2 OLFML2B PGRMC2 POLR2E RET SCFD1 SFRP2 SIT1 SLC27A1 SLC75A1 SS18 TFRC TM4SF1 TMEM63A UROS USP10 WEE1

Column: NIHMS636733-supplement-1.xlsx-Supplementary_Table_7-Unnamed_296
Caption: We searched publically available databases, published reports, and our unpublished sequencing data (**Supplementary Table 1**)
Genes (32): COX7A2L DAG1 DDX39A ETFA F8A1 FUS GFPT1 GRID1 IL18R1 ILF3 INSIG2 IPO5 LRPAP1 MFSD11 NDUFB7 NDUFS3 NFE2L1 OR5L2 PHB1 POLR2F RGS1 SDHD SFXN1 SLC14A2 SLC2A10 SSB THRAP3 TMED5 TMEM86B USP10 UVRAG WSB2

Column: NIHMS636733-supplement-1.xlsx-Supplementary_Table_7-Unnamed_297
Caption: We searched publically available databases, published reports, and our unpublished sequencing data (**Supplementary Table 1**)
Genes (34): COX7B DAPK1 DDX39B EXO1 FABP1 FAM86B1 FUT4 GGPS1 GRPEL1 IL18RAP IMMT INSM1 IRF3 LRRC1 NDUFB8 NDUFS4 NFIB OGA OR5V1 ORMDL1 PICALM POPDC2 RIF1 SEC23IP SGK1 SLC16A3 SLC30A1 STIP1 TLX1 TMEM106C TNK2 USP21 VEGFA WTAP

Column: NIHMS636733-supplement-1.xlsx-Supplementary_Table_7-Unnamed_298
Caption: We searched publically available databases, published reports, and our unpublished sequencing data (**Supplementary Table 1**)
Genes (33): CPSF4 DARS1 DDX3X EXOSC8 FAH FXN GKAP1 H2AX IL1RN INSIG1 INSR ITGB3BP LRRC8E MIA NDUFC1 NDUFS6 NEMP1 NFYC OSBPL2 PIK3R3 PPM1G RIMS2 SEC24B SHISA2 SLC1A2 SLC3A1 STOML2 TLX3 TNPO2 TSLIG3A USP34 VEGFC XPOT

Column: NIHMS636733-supplement-1.xlsx-Supplementary_Table_7-Unnamed_299
Caption: We searched publically available databases, published reports, and our unpublished sequencing data (**Supplementary Table 1**)
Genes (35): CPT1A CXCL8 DAZAP1 DDX46 FADS3 FAM107A FARSA G3BP1 GLIPR1 INTS7 IPO5 IVNS1ABP LOC389831 LYPD3 MACROH2A2 MKS1 NDUFC2 NDUFS7 NIPSNAP1 OSBPL5 PAIP1 PIP4K2B PRDX2 RNASE4 SEC62 SHOC2 SLC1A7 SLC40A1 SUMO1 TMEM97 TMPRSS2 TNPO3 USP5 WEE1 XRCC5

Column: NIHMS636733-supplement-1.xlsx-Supplementary_Table_7-Unnamed_300
Caption: We searched publically available databases, published reports, and our unpublished sequencing data (**Supplementary Table 1**)
Genes (34): COLGALT2 CRCP DBF4 DDX5 ENTREP3 FAH FAS GADD45B H6PD ING4 IRAK1 ITGB3 JARID2 MACC1 MLYCD NDUFS1 NDUFS8 NKTR PADI4 PALM3 PKD2 PRDX3 RPE SEC63 SIX2 SLC24A2 SLC44A1 TCF19 TMPO TNFRSF17 TPM2 VAMP3 XPO1 YKT6

Column: NIHMS636733-supplement-1.xlsx-Supplementary_Table_7-Unnamed_301
Caption: We searched publically available databases, published reports, and our unpublished sequencing data (**Supplementary Table 1**)
Genes (34): COX20 CREBZF DCTD DDX51 FAM149A FASN GADD45GIP1 GMDS HAUS3 INPP1 IRF4 ITPR1 JMJD7-PLA2G4B MANSC1 MOGS NDUFS2 NDUFV2 NMD3 PAK5 PARM1 PLSCR1 PRSS23 RPRD1A SENP6 SLBP SLC28A1 SLC45A3 TCF7L1 TNFAIP1 TOP1 TRABD VDAC3 YWHAQ ZBED4

Column: NIHMS636733-supplement-1.xlsx-Supplementary_Table_7-Unnamed_302
Caption: We searched publically available databases, published reports, and our unpublished sequencing data (**Supplementary Table 1**)
Genes (35): CREG1 DCTN4 DDX52 FAM3A FBL GALNT14 GASK1B GNB5 HECTD2 INPP5K ISG20L2 ITPR3 JRKL LPP MARK1 MPDZ NDUFS3 NFS1 NMT2 PAPPA PBX1 POLR2B PSCA RSAD2 SEPHS1 SLC16A2 SLC6A12 SLC6A13 TCOF1 TOM1L1 TP53 TRAF2 VEGFA YWHAZ ZC3H4

Column: NIHMS636733-supplement-1.xlsx-Supplementary_Table_7-Unnamed_303
Caption: We searched publically available databases, published reports, and our unpublished sequencing data (**Supplementary Table 1**)
Genes (34): BEX3 CRHR1 DCTN6 DEK FAM89B FANCF FBRSL1 GALNT2 GNE HECTD3 INPPL1 ITGB3BP IVNS1ABP KCNH4 LRFN5 MATN3 MRPS27 NDUFS4 NOL7 PBX3 PCDH11X PPIG PSMA5 SAMD9L SLC1A6 SLC7A10 SLC7A11 TEAD2 TOP2A TPM3 TRMU WBP2 ZBTB14 ZFAND5

Column: NIHMS636733-supplement-1.xlsx-Supplementary_Table_7-Unnamed_304
Caption: We searched publically available databases, published reports, and our unpublished sequencing data (**Supplementary Table 1**)
Genes (31): CRHR2 DCUN1D1 DEPDC5 FANCA FASN GAR1 GNL1 HERC4 JMJD1C JTB KDM5A LRIG1 MB MSH3 NDUFS6 NME4 NONO PCDHB12 PCYT1A PPP1R3C PSMA6 SAP30 SLC25A37 SLC9A1 TERF1 TPM4 TRAIP TRRAP WDR26 ZFP36 ZMYND11
